Paper: PMC11382884
Source: Rummagene, which extracts columns of genes from supplementary tables. Genes are given as human symbols even where the study used another organism, and not in the table's order.

Column: jciinsight-9-177002-s086.xlsx-Fig_5B-Unnamed_0
Genes (15): AMIGO2, CD109, CD14, CXCL10, EMP1, FBLN5, GBP2, HLA-A, HLA-E, LCN2, PSMB8, S100A10, SERPING1, SRGN, UGT1A1

Column: jciinsight-9-177002-s086.xlsx-Fig_5C-Unnamed_0; jciinsight-9-177002-s086.xlsx-Fig_5D-Unnamed_0; jciinsight-9-177002-s086.xlsx-Fig_7B-Unnamed_0; jciinsight-9-177002-s086.xlsx-Fig_S5-Unnamed_0
Genes (14): AMIGO2, CD109, CD14, CXCL10, EMP1, FBLN5, GBP2, HLA-A, HLA-E, LCN2, PSMB8, S100A10, SERPING1, SRGN

Column: jciinsight-9-177002-s086.xlsx-Fig_S3C-Unnamed_0
Genes (7): AMIGO2, CD109, CD14, CXCL10, EMP1, FBLN5, GBP2
